Source: Rummagene, which extracts columns of genes from supplementary tables. Genes are given as human symbols even where the study used another organism, and not in the table's order.

Genes (5): PML, MFN2, NLRP3, EIF2AK3, PTEN
Column: fonc-05-00093.nxml--Key_MAM_proteins_or_complexes
Caption: and trafficking are enriched at the MAM. Acyl-CoA synthase 4, acyl-CoA cholesterol acyl transferase **1**  MAM-resident proteins associated with a variety of signaling pathways and cancersPMLS1TPTENNLRP3MAVS-RIG-IAtg14LmTORC2PERKMFN2

Paper: PMC4403295
